Paper: PMC11227209
Gene lists read by software from the paper's tables and supplementary files (Rummagene). Names were converted to human gene symbols, whatever the organism studied; row order is not kept.

Column: 12711_2024_921_MOESM8_ESM.pdf-1-Name
Genes (15): APIP CD44 COMMD9 EHF ELF5 FJX1 LDLRAD3 PAMR1 PDHX PRR5L RAG1 RAG2 SLC1A2 TRAF6 TRIM44

Column: 12711_2024_921_MOESM8_ESM.pdf-3-Name
Genes (5): ADGRA3 GBA3 KCNIP4 PACRGL SLIT2

Column: 12711_2024_921_MOESM8_ESM.pdf-4-Name
Genes (21): ACTR2 AFTPH B3GNT2 CCT4 CEP68 COMMD1 EHBP1 FAM161A LGALSL MDH1 OTX1 PELI1 RAB1A SERTAD2 SLC1A4 SPRED2 TMEM17 UGP2 VPS54 WDPCP XPO1

Column: 12711_2024_921_MOESM8_ESM.pdf-5-Name
Genes (15): ANAPC4 CCDC149 CCKAR DHX15 LGI2 PI4K2B RBPJ SEL1L3 SEPSECS SLC34A2 SMIM20 SOD3 STIM2 TBC1D19 ZCCHC4

Column: 12711_2024_921_MOESM8_ESM.pdf-7-Name
Genes (7): CCDC68 MBD2 POLI RAB27B STARD6 TCF4 TXNL1
